Source: Rummagene, which extracts columns of genes from supplementary tables. Genes are given as human symbols even where the study used another organism, and not in the table's order.

Genes (20): BCL2, IL1B, SIRT1, EP300, KRAS, HIF1A, TNF, AKT1, NFKB1, EGFR, JUN, ESR1, IL6, STAT3, MAPK3, SRC, CTNNB1, HSP90AA1, STAT1, ERBB2
Column: FSN3-14-e72569-s005.xlsx-Sheet1-Unnamed_1

Genes (20): JUN, STAT3, HSP90AA1, SRC, STAT1, TLR4, MAPK3, EGFR, IL1B, PPARG, BCL2, IL6, CTNNB1, TNF, ESR1, HIF1A, KRAS, ERBB2, AKT1, NFKB1
Column: FSN3-14-e72569-s005.xlsx-Sheet1-Unnamed_4

Genes (20): MMP9, ESR1, PTGS2, TNF, EGFR, SRC, BCL2, SIRT1, AKT1, HIF1A, IL1B, TLR4, EP300, PPARG, NFKB1, STAT3, IL6, CTNNB1, FOXO1, HSP90AA1
Column: FSN3-14-e72569-s005.xlsx-Sheet1-Unnamed_7

Genes (10): AKT1, IL6, STAT3, HIF1A, HSP90AA1, IL1B, TNF, EGFR, CTNNB1, SRC
Column: FSN3-14-e72569-s003.xlsx-Sheet1-Table_S5_Molecular_docking_probabilities_of_core_active_compounds_against_the_top_10_shared_hub_targets

Paper: PMC13748949
